Paper: PMC5976773 (part 3 of 3)
Gene lists read by software from the paper's tables and supplementary files (Rummagene). Names were converted to human gene symbols, whatever the organism studied; row order is not kept.

Column: 41598_2018_26495_MOESM2_ESM.xlsx-35_DIV_DEGs-Gene
Caption: performed. These lines were analyzed for pluripotency (Suppl. Figure 1) and karyotypic stability (Suppl. **Figure 2**)  Supplementary data file 1
Genes (376): ABCA8, ACOT9, ACTG2, ADAM20, ADGRG6, AFP, AHNAK, AK4, ALX1, ALX4, ANGPTL1, ANKRD1, ANXA1, ANXA2, ANXA3, ANXA6, AP1M2, APLN, APOE, ARHGDIB, ARL4A, ARSI, ARX, ASPN, ATP8A1, AXL, B3GAT2, BARX1, BDNF, BGN, BHLHE22, BLVRB, BMP4, BMP5, BOK, C12orf75, CAPN6, CAPSL, CARD10, CASQ1, CCDC160, CCDC8, CD248, CD9, CDC42EP5, CEACAM21, CEBPD, CFI, CGNL1, CHRNA6, CLDN6, CMKLR2, CNPY1, COL11A1, COL12A1, COL15A1, COL1A1, COL21A1, COL24A1, COL3A1, COL4A5, COL4A6, COL5A2, COL8A1, COLEC12, CPA4, CPM, CPS1, CRYBG3, CSRP2, CTF1, CTSH, CYP1B1, CYP26A1, CYP26C1, CYTL1, DAB2, DCDC2, DCN, DDIT4L, DIO2, DIO3, DIRAS3, DLGAP1, DMRTA2, DNAH10, DNAJC1, DOCK4, DSC2, DSC3, EBF2, ECM2, EDN1, EGFL7, ELN, EMP3, EMX2, EN2, EPCAM, EPCIP, EPDR1, EPHA2, ERICH5, F2RL1, FAM114A1, FAM43A, FAM81B, FBN1, FER1L6, FEZF2, FGF10, FGF19, FILIP1L, FLI1, FLNB, FN1, FOXA1, FOXA2, FOXP1, FSTL1, FZD5, GABRA3, GADD45B, GCNT4, GDF3, GDF6, GDF7, GLI1, GLRA3, GNG11, GNRH1, GOLGA7B, GPC4, GPD2, GPR37, GPRIN3, GRAMD2B, H2AC13, H2AC14, H2BC14, HAPLN1, HEPH, HOPX, HOXA10, HOXA9, HOXC6, HS3ST4, HSD17B14, HSPB1, HSPB8, HTR2C, IER3, IGFBP3, IGFBP7, IGFN1, IGSF1, IKBKE, IL15RA, IRS4, ISL1, ISLR, ITGA1, ITGA2, ITIH2, ITIH3, ITIH5, JAK3, KAZALD1, KDELR3, KIRREL2, KLF5, KRT8, LAMA2, LDHAL6A, LGALS1, LGI2, LHX8, LMCD1, LMOD1, LMX1A, LNX1, LPAR1, LPL, LRRC17, LRRC3B, LRRTM2, LUM, LXN, MAB21L2, MAF, MAGEA12, MAP1LC3C, MATN2, MBNL2, MDGA2, MEOX2, METRN, MFAP4, MFAP5, MFGE8, MICA, MICB, MME, MMP14, MMRN1, MSTN, MUC13, MUC2, MUC3A, MUC6, MXRA8, MYBPC1, MYH9, MYL9, NBPF4, NEBL, NEDD9, NHLH2, NKX2-1, NKX2-5, NKX3-2, NPPA, NPPB, NPR3, NPY2R, NRG1, NRK, NUPR1, OLFML1, OLFML2A, OLFML3, OR4M2, OR7D2, ORM1, OSR1, OTULINL, P3H2, PAPSS2, PBXIP1, PCDHB13, PCDHGA4, PCDHGB2, PCDHGB3, PCDHGC3, PCYT1B, PDE1A, PDE5A, PDE7B, PDGFB, PDGFRB, PDYN, PEAR1, PGGHG, PHACTR2, PID1, PLA2G3, PLA2R1, PLAUR, PLCB2, PLK2, PLS3, PLXDC2, PNOC, POSTN, POTEE, POTEF, POTEI, POTEJ, PRDM8, PROCR, PTPRT, PWWP3B, RAB34, RASGEF1B, RASGRF2, RELN, RGMB, RGPD2, RGS1, RGS4, RGS5, RHOC, RHOJ, RIBC1, RNF144B, RSPH1, RSPO3, S100A11, SCPEP1, SDC2, SEC14L6, SELENOP, SEMA3C, SEMA3D, SERPINB1, SERPINH1, SERTM1, SFMBT2, SFRP4, SHC1, SHH, SHISA2, SHISA6, SHOC1, SIM1, SIRAL2, SIX3, SLC16A12, SLC17A8, SLC18A1, SLC1A6, SLC9A9, SMARCA1, SMS, SOSTDC1, SOX1, SP140L, SPARC, SPHK1, SPON1, SPX, SRPX2, ST18, ST8SIA5, STARD13, STAT6, STRA6, STRC, SULF1, SULT1A1, SUSD2, SV2B, SV2C, SYNPO2, SYT9, TACR3, TAGLN, TBC1D8B, TBX18, TCEAL9, TCN2, TEK, TENM3, TFF3, TGFB3, TIMP1, TLL1, TLN1, TMEM100, TMEM109, TMEM176A, TMEM176B, TMEM273, TMEM64, TMEM71, TMPRSS3, TMT1A, TNMD, TNNC1, TNNI3, TP53TG3D, TPM1, TRH, TRHR, TRIM49B, TRPC4, TTC6, UNC5C, UTS2, VASN, ZIC2, ZIC3, ZIM2, ZNF257, ZNF385D, ZNF804B

Column: 41598_2018_26495_MOESM2_ESM.xlsx-Overlap_with_SFARI-Overlap_with_SFARI; 41598_2018_26495_MOESM2_ESM.xlsx-Overlap_with_SFARI-Unnamed_2
Caption: performed. These lines were analyzed for pluripotency (Suppl. Figure 1) and karyotypic stability (Suppl. **Figure 2**)  Supplementary data file 1
Genes (6): ANXA1, ARX, CGNL1, FBN1, FOXP1, RELN
